Paper: PMC4251355
Gene lists read by software from the paper's tables and supplementary files (Rummagene). Names were converted to human gene symbols, whatever the organism studied; row order is not kept.

Column: VMI2014-760961.nxml--Motifs
Caption: In this study, several transcription binding motifs were predicted within the amplified U3LTR-gag region (**Table 2**)  Predicted transcription binding motifs found within the LTR-gag sequence of Malaysian FeLV isolatesNF-GMaE1A-FELPSp1C∖EBPbetaKrox-20/WT1I-del2E2FBAF1AP-2GCFHNF-3PEA3TBPTFIIF-betaTRFTFIIDMEP-1MBF-IMTF-1
Genes (8): ETV4 FOXM1 GCFC2 GTF2F2 MTF1 NR5A1 TBP TFAP2A
